Paper: PMC7847336
Source: Rummagene, which extracts columns of genes from supplementary tables. Genes are given as human symbols even where the study used another organism, and not in the table's order.

Column: BMRI2021-8872977.nxml--mRNA; BMRI2021-8872977.nxml--Ensemble_ID
Caption: ten independent genes (B4GALT7, CHST12, G6PC2, GALE, IL13RA1, LDHB, SPAG4, STC1, TGFBI, and TPBG) (**Table 1**)  The detailed information of ten prognostic mRNAs which were selected via multivariable Cox regression analysisENSG00000027847ENSG00000136213ENSG00000152254ENSG00000117308ENSG00000131724ENSG00000111716ENSG00000061656ENSG00000159167ENSG00000120708ENSG00000146242
Genes (10): GALE CHST12 IL13RA1 G6PC2 B4GALT7 TPBG LDHB TGFBI SPAG4 STC1
